Gene lists read by software from the paper's tables and supplementary files (Rummagene). Names were converted to human gene symbols, whatever the organism studied; row order is not kept.

Genes (670): MGAT4B DTYMK ZNF552 WNK4 CYTH3 TRPC6 ACTN4 MCC OSBPL5 PGAP1 TMEM260 TNS1 DDX49 MKNK2 GRB10 CKAP4 PAF1 NECTIN2 SRSF7 ECE1 SSR3 CDCA7 ETV4 CD276 RMDN1 CELSR1 ZNF521 C1RL PBX2 MDGA1 PHB2 TRIM13 KHNYN RASSF2 SOX11 BCL2L11 PODN FRMD6 CDKN1A LIF CHRAC1 DOT1L ASB1 ADAMTS5 PNN SERTAD2 SOCS3 CDKN2C ZNF282 GJA3 ENG PRC1 CALHM5 EDA2R MSI1 COL12A1 HEATR1 RPE CTNND1 AGRN DENR VPS25 DIABLO LRP10 GATAD2B MAB21L1 BTBD2 MESD CD151 GTSE1 AP3D1 ANGPT2 PTPN21 DIS3 CAPN1 POLR2E TENT5A C18orf54 SLC25A25 CLN5 RBM15B MCM5 TGFBR2 ZNF490 COX10 CDH4 ST8SIA4 IFITM2 FBLIM1 TPD52L2 ETV5 NFIC EYA2 NUCB1 MAD1L1 POMT2 FLT4 SLC15A1 GPRC5C TLX1 EBF2 POFUT1 ITK CPNE4 ZNF417 ARHGAP42 RAB13 BMP7 PLEKHH2 THBD ZNF783 COQ8B HES2 CSF3 TM4SF1 SLC2A10 CHAF1A ST3GAL2 CDCP1 CTNS SMARCC1 ZNF776 HOXC10 VPS36 RBAK RAB8B TSKU EFNB2 PLOD3 LBH TGIF2 SH3PXD2B BHLHE40 ZNF790 CD82 ABCD4 WDFY2 IREB2 MYO9B TMEM154 PHF12 MRC2 SNW1 ATAD2 APOBEC3C FLOT2 ISYNA1 SNAI1 EXTL3 UGGT1 COL6A1 ADGRA2 IGFBP5 CHID1 IER5 SNAPC1 LANCL2 PLP2 IFT81 INTS6 TSPAN17 EIF5A AKT2 DSEL PTPN14 C6orf15 XPO5 PDCD6IP GYS1 CANX PGF GID8 TBL2 ELK3 MAU2 SNRNP200 DIDO1 WARS1 BRD4 XXYLT1 NRP1 SLCO2A1 MAML1 CBFB SPRY2 MEIS1 CIB2 ETV1 EPHB3 MMP9 CAPN5 CARM1 TRIP13 DCN NKIRAS2 PTGS1 CTDSPL2 TNFRSF10C ZNF564 HMGA2 GNPNAT1 TAPBPL CAVIN1 FHL3 PLPP5 OTULIN SH3BP2 TMEM250 PTBP3 MEST DRG2 VPS18 SH3GLB1 AP1M1 IGDCC4 BMP1 GARRE1 PHF19 KLF10 PTP4A3 IL18BP CANT1 TMEM131 TSPAN9 DRAM1 STMN3 SNX21 GRAMD1A ARC HOXC9 KRI1 PPP1R18 ATP13A1 MAFF MAP3K20 PVR PARVA TRMT9B EIF4G2 CTTNBP2NL DISC1 EN1 NAB2 BCL6B KLHDC8A CDK6 FNDC3A FBXW2 HOXA4 TBX2 NCOA3 IGFBP2 TRIO PAPSS2 GMEB2 POR SHC1 MSN NT5E ZIC1 RBPMS SUSD6 COA8 H3-3B ARL4C EEF1A1 DDX23 ZNF551 VAV2 RELB SPRED1 TRIM28 PHC2 NUFIP1 DES DNAAF5 EREG TP53 LMNA TIMM44 FAM86B1 CIAO1 SLC7A1 SOS1 MPV17L TCIM FUT4 TMEM51 ETS1 PMM2 POFUT2 TRPM4 MCL1 PFN1 COL5A1 HSPG2 IGDCC3 GFUS MYH9 SORBS3 CHST14 TTYH3 ARF6 HOXA10 TRAF7 SLC16A1 SKI FAM234A SLC25A2 SELENON RBMS1 BCAT1 CRIM1 MYD88 IKBKB ERF LAMB2 RAB35 ARL4A UBTD2 RCE1 MGAT2 IFNAR2 LIG3 NXF1 F2R WDR33 MMP25 ING5 ZNF599 STAT3 CLIP2 STARD13 PTGFRN CRNKL1 ALDH16A1 FGFRL1 SET ZNF317 CLCF1 XKR5 U2AF2 SH3GL1 RCOR1 SSBP4 TUBB ATP11A SMARCD1 RGS6 PML RNF24 EIF2S1 NAPRT DDX19A CCND1 PDE7B LDHA TMED10 ILF3 EMILIN1 TDG SLCO4A1 COL15A1 PUS7 NCLN ZNF587 SRSF3 TEX261 WDR35 PLAT MAPK1 HNRNPU ZNF264 PLSCR1 CEP55 TMEM150A DZIP1 ZNF337 TNFRSF1A OSBPL10 PPP6R1 TNPO1 EHD2 B4GALT5 CYBC1 POLE PRKAA1 AGAP1 RPS6KA3 IGF2BP3 ZNF503 TMEM71 HOXC5 TNN PCDH12 SGO2 C1QTNF6 SYDE1 PGPEP1 ANO10 FMNL3 TTC31 SLC29A4 TP53I11 RYK COL5A3 PDLIM2 HBEGF TMEM43 SLC35E1 UBE2J1 ZNF763 EP400 OTP PXN CAMK2D PTK7 STK17A RBCK1 OPTC ADAMTSL4 TICRR MKI67 DDRGK1 MYC ACVRL1 SLC2A4RG FZD5 ATAD2B CSNK1G1 RGS3 TRIB2 NOM1 NLE1 LUZP4 PLXNA1 XRN2 PPP1R3B ADCY6 THBS1 RNPEP CENPK FSCN1 CLIC1 CKAP2 GHDC ITFG2 FTSJ3 TM9SF4 INS EIF5AL1 INPPL1 SRD5A1 MIDN ZNF320 COL16A1 PRDM1 MLKL CS LEF1 FLOT1 TRAM2 CERS5 MAPK12 CSPG4 RPRD1B RPL28 ADAM12 TPX2 SERINC2 DUSP6 CCDC86 P2RX4 EPHB4 PTTG1IP IDH1 CDCA4 PDIA6 TGM2 RAB31 GATAD2A HRH1 SPRED2 ADAM19 BCL2L1 SPSB4 CDH5 PDE4B EMILIN3 ABCB8 SMTNL2 ELAVL1 FEM1C ZNF154 STK32B HAUS5 AKT1S1 SEMA5A TRIM27 NCAPH ARAF POLR1B MXRA8 NUSAP1 SLC12A7 TPM4 S1PR3 PSMF1 PTPN22 PARVB TMEM168 SAE1 SETD5 SF3A1 SH2D4A E2F7 MDK EPAS1 ZNF480 POGLUT3 NGFR CRTC3 RFX1 FOSB MBD3 JAM3 SDE2 ZC3H14 FJX1 DNMT3B MLH3 PPP4C CASP3 MXRA7 ARHGAP19 EFNB1 NR5A2 SPRY4 ITPRIP CLEC5A CREB3L1 ARSJ GALNT2 EGFR PPDPF DAG1 SLC17A3 TMED1 TTC23 FANCA TEAD3 PPM1F STEAP3 CPNE2 SEMA6D UBALD2 ZGPAT IDH3B GLI2 ZNF562 SLC12A9 SCARF1 LHFPL6 ANO1 SEC13 PTPRS AK2 NCK2 COPS7B XKR8 KEAP1 ERI1 KCTD12 NIBAN1 APOL6 RBPMS2 GPR161 P3H4 C5AR1 STK35 STC1 DEPDC1B HGH1 UCKL1 MLXIP EPS8L2 SLC35A4 TMT1B SLC19A1 LMAN2 PLAGL2 NPHP3 SMTN LMBR1 NOTCH3 TUBGCP3 ACE MAP2K3 NOTCH4 GAB3 HOXC6 IGFBP4 SCAF11 SKA2 HIP1 LRRC32 RUNX3 STK24 CADM4 B4GALT7 ELN FZR1 SHKBP1 PRP4K SCAMP4 ZNF507 RETREG3 GMPPB DPP9 COXFA4L2 IL27RA ZNF197 PXDC1 SIN3B SIX1 FOXG1 AGPAT5 UBAC2 CSNK1A1L SHCBP1 ZNF20 CEBPG CRISPLD2 TNKS SNED1 WSCD1 CEMIP2 GTPBP2 ARAP3 LAMC3 GRIK3 LSP1 NYNRIN HOXB4 PCDHGC3 PELO SP1 RGS19 ELOVL2 KLF3 LIMA1 EYA4 POLR2C COPE TNFAIP3 FKBP10 FBXW8 MOB3A NCAPD3 KNTC1 TRIOBP CLEC2D POGLUT1 CARD10 FZD7 VWA1 FOSL2 ZNF395 TMED4 COL4A2
Column: NIHMS574011-supplement-10.xls-neg_predi_genes_GBM-Genes
Caption: targets and of their associations with the two miR-491 mature forms are summarized in **Supplemental Table S1**

Paper: PMC4205227
